Source: Rummagene, which extracts columns of genes from supplementary tables. Genes are given as human symbols even where the study used another organism, and not in the table's order.

Genes (14): ATP4A, EGR3, EVA1A, HOXB5, HOXB6, HSPA8, JAKMIP2, NR3C2, PDZRN3, RFX3, SLC12A7, SLC25A27, TMC6, ZNF248
Column: 41467_2018_6148_MOESM8_ESM.xls-sheet1-gene_name
Caption: 6 h could be solely transcriptional we then performed RNAseq analysis on 16HBE and 16HBErs3**5**  Supplementary Data 5

Genes (32): ABCG2, ADAM19, ATAT1, BAG2, C1orf226, CENPH, CFAP410, COX8A, DMAC2L, GNB3, HLA-G, HOXB5, HSPA8, IER3IP1, ITM2B, LSM10, LSM5, LUC7L3, MRPL22, MZT1, PET100, RFK, S100A6, SHLD2, TLCD4, TMEM65, TP53RK, TWIST2, USP18, USPL1, WDR77, XRRA1
Column: 41467_2018_6148_MOESM6_ESM.xls-Sheet1-gene_name
Caption: 6 h could be solely transcriptional we then performed RNAseq analysis on 16HBE and 16HBErs**3**  Supplementary Data 3

Paper: PMC6147781
